Source: Rummagene, which extracts columns of genes from supplementary tables. Genes are given as human symbols even where the study used another organism, and not in the table's order.

Genes (5): FLT3, FLT3LG, GAPDH, HGF, IL6
Column: 41467_2019_Article_10491.nxml--Gene
Caption: and analyzed with StepOne Software V2.1 (Applied Biosystems). Gene primers are listed in Table **3**  Primers for real-time polymerase chain reactionFLT3LFLT3IL-6HGFGAPDH

Paper: PMC6555800
